Gene lists read by software from the paper's tables and supplementary files (Rummagene). Names were converted to human gene symbols, whatever the organism studied; row order is not kept.

Genes (45): TRMT61A, CMTR1, PRRC2A, HNRNPC, RBM15, RNMT, ALKBH5, YTHDF2, METTL16, METTL3, PUS1, TRMT2A, METTL14, METTL1, IGFBP1, TRUB1, PUS7L, FTO, IGFBP3, PUS10, TGS1, HNRNPA2B1, CBLL1, RBM15B, PUS7, DKC1, ALKBH1, IGFBP2, YTHDC1, ZC3H13, YTHDC2, TRMT6, VIRMA, PUS3, PCIF1, BUD23, ELAVL1, TRMT2B, CDKAL1, ALKBH3, WTAP, YTHDF1, FTSJ1, YTHDF3, FMR1
Column: dvab008.nxml--Unnamed_1
Caption: significantly altered in any PCB exposure group at the protein [6] or transcript level (**Table 3**)  Expression of readers, writers and erasers of epitranscriptomic RNA marks in the HFD-fed PCB-exposed male mouse liver (All mice were on a HFD with four exposure groups: control, Aroclor 1260, PCB 126 or Aroclor 1260 + PDB 126 (Aro + PCB); data are the logFC relative to HFD control; all RNA transcript and protein values shown are significantly different in the direction indicated compared to HFD control (P < 0.05);. values are the mean of five separate mouse liver/exposure group.)WriterFTSJ1CMTR1TRMT6TRMT61ATRMT61B (mt)TGS1TRM1 (Trmt1)TRMT2ATRMT2BMETTL3METTL14WTAPVIRMARBM15RBM15BZC3H13CBLL1METTL16PCIF1RNMTMETTL1BUD23CDKAL1PUS1PUS3PUS7PUS7LPUS10DKC1TRUB1ErasersFTOALKBH1ALKBH3ALKBH5ReadersYTHDF1YTHDF2YTHDF3YTHDC1YTHDC2HNRNPA2B1IGFBP1IGFBP2IGFBP3PRRC2AFMR1ELAVL1HNRNPCHNRNPG = Rbmx

Paper: PMC8448424
